Source: Rummagene, which extracts columns of genes from supplementary tables. Genes are given as human symbols even where the study used another organism, and not in the table's order.

Genes (7): CCNL1, IFRD1, SAMSN1, NR4A3, NFE2, CXCL2, MAP3K1
Column: fmed-09-928637.nxml--NEAT1
Caption: genes. We identified 66 common DEGs from asthma and SARS-CoV-2 datasets (Figure 2 and **Table 1**)  Common genes of asthma and COVID-19 (n = 66)ZNF761ZNF12FAM126BCD55STON1-GTF2A1L

Genes (7): BTK, FCGR3B, SESN1, JMJD1C, CLEC7A, WFDC2, ARMCX3
Column: fmed-09-928637.nxml--CLK1
Caption: genes. We identified 66 common DEGs from asthma and SARS-CoV-2 datasets (Figure 2 and **Table 1**)  Common genes of asthma and COVID-19 (n = 66)ZNF761ZNF12FAM126BCD55STON1-GTF2A1L

Genes (8): ZNF302, TSC22D1, ERRFI1, CCNG1, RCHY1, EREG, ZBTB1, ZNF181
Column: fmed-09-928637.nxml--HBP1
Caption: genes. We identified 66 common DEGs from asthma and SARS-CoV-2 datasets (Figure 2 and **Table 1**)  Common genes of asthma and COVID-19 (n = 66)ZNF761ZNF12FAM126BCD55STON1-GTF2A1L

Genes (8): NFIL3, CD300LF, CDKN1B, ZNF267, BTAF1, HNRNPH2, VMP1, NBPF14
Column: fmed-09-928637.nxml--METTL18
Caption: genes. We identified 66 common DEGs from asthma and SARS-CoV-2 datasets (Figure 2 and **Table 1**)  Common genes of asthma and COVID-19 (n = 66)ZNF761ZNF12FAM126BCD55STON1-GTF2A1L

Genes (8): NECAP1, CCNT2, SCAND1, MOAP1, GPCPD1, ZNG1E, APBB1IP, ADNP2
Column: fmed-09-928637.nxml--CLK4
Caption: genes. We identified 66 common DEGs from asthma and SARS-CoV-2 datasets (Figure 2 and **Table 1**)  Common genes of asthma and COVID-19 (n = 66)ZNF761ZNF12FAM126BCD55STON1-GTF2A1L

Genes (8): RANBP6, MMP25, CFP, KCNAB1, CHD1, TIMP1, ZNF654, RBPJ
Column: fmed-09-928637.nxml--SLC2A3
Caption: genes. We identified 66 common DEGs from asthma and SARS-CoV-2 datasets (Figure 2 and **Table 1**)  Common genes of asthma and COVID-19 (n = 66)ZNF761ZNF12FAM126BCD55STON1-GTF2A1L

Genes (5): HYCC2, STON1-GTF2A1L, ZNF12, CD55, ZNF761
Column: fmed-09-928637.nxml--RNF6
Caption: genes. We identified 66 common DEGs from asthma and SARS-CoV-2 datasets (Figure 2 and **Table 1**)  Common genes of asthma and COVID-19 (n = 66)ZNF761ZNF12FAM126BCD55STON1-GTF2A1L

Paper: PMC9378965
